Gene lists read by software from the paper's tables and supplementary files (Rummagene). Names were converted to human gene symbols, whatever the organism studied; row order is not kept.

Genes (2125): A1BG, AACS, AAR2, ABAT, ABCA13, ABCA3, ABCA5, ABCB10, ABCB7, ABCC1, ABCC11, ABCC12, ABCC6, ABCC8, ABCD4, ABHD8, ABL2, ABLIM1, ABLIM2, ABLIM3, ABR, ABTB2, ACAA1, ACACA, ACAP1, ACAT2, ACCS, ACCSL, ACE, ACOT6, ACOX2, ACOX3, ACSS1, ACTC1, ACTN2, ADAM12, ADAMTS10, ADAMTS14, ADAMTS15, ADAMTS16, ADAMTS17, ADAMTS18, ADAMTS2, ADAP1, ADAP2, ADARB2, ADCK1, ADCK5, ADCY1, ADCY2, ADCYAP1R1, ADGRB1, ADGRB3, ADGRD1, ADGRE3, ADGRE5, ADGRF5, ADGRG1, ADGRG3, ADGRL3, ADORA1, ADORA2B, AEBP1, AFAP1, AFAP1L2, AFDN, AFF2, AGAP3, AGBL1, AGT, AHCYL2, AHI1, AIDA, AJAP1, AJUBA, AK7, AKAP1, AKAP13, AKAP4, AKAP6, AKAP8, AKAP8L, AKT2, ALAS2, ALDH16A1, ALDH1A3, ALDH1L1, ALDH3A1, ALDH5A1, ALKBH5, ALOX12, ALOX12B, ALOX15, ALOX5, ALPK2, ALPK3, ALS2CL, ALX4, AMBRA1, AMIGO3, AMPD3, AMZ1, ANGEL2, ANK1, ANK2, ANK3, ANKFN1, ANKIB1, ANKK1, ANKRD11, ANKRD13A, ANKRD2, ANKRD6, ANKRD65, ANKS1A, ANO1, ANO10, ANO3, ANO8, ANO9, ANOS1, ANTXR2, ANXA11, ANXA13, ANXA6, AOC2, AP1B1, AP1G2, AP1M1, AP2A1, AP3D1, AP5B1, APBA2, APBB1, APBB1IP, APBB2, APCDD1, APCDD1L, APOBR, APOO, AQP1, ARAP1, ARAP2, ARFIP1, ARHGAP10, ARHGAP22, ARHGAP23, ARHGAP35, ARHGAP4, ARHGEF10, ARHGEF12, ARHGEF15, ARHGEF16, ARHGEF17, ARHGEF7, ARID3A, ARID3B, ARL2, ARMC6, ARNT2, ARRB1, ARRB2, ARRDC5, ARSG, ARSK, ASB2, ASCC2, ASCC3, ASMTL, ASPSCR1, ASRGL1, ASTN1, ATG2A, ATG7, ATL1, ATM, ATP10A, ATP10B, ATP10D, ATP11A, ATP12A, ATP2A1, ATP2B2, ATP2C2, ATP6AP2, ATP6V0A4, ATP6V0D1, ATP6V1H, ATP8A2, ATP8B3, ATP9B, ATRIP, ATRNL1, AVPR1B, AXIN1, AXIN2, AXL, B3GNT4, B3GNT8, B4GALNT4, B9D1, BACH2, BAG3, BAHCC1, BAIAP3, BANP, BARX2, BCAP31, BCAR1, BCAS4, BCKDHA, BCKDHB, BCL11B, BCL2, BCL2L1, BCL7A, BCOR, BDH2, BEAN1, BGN, BICRA, BLCAP, BLM, BLNK, BMAL1, BMERB1, BMP6, BMP7, BMPR1A, BNIP2, BPIFA3, BPIFB2, BPIFB4, BRF1, BRI3BP, BRPF3, BTG4, C10orf90, C11orf65, C13orf46, C16orf89, C16orf96, C17orf67, C19orf47, C1QTNF12, C1QTNF2, C20orf141, C2CD2L, C5AR1, C6orf132, C7orf57, C8orf34, CA13, CA5A, CA8, CABP2, CABP7, CACNA1D, CACNA1E, CACNA1F, CACNA2D2, CACNA2D3, CADM1, CALHM1, CALML4, CALY, CAMK2B, CAMK2G, CAMKK1, CAMSAP2, CAMTA1, CAMTA2, CANT1, CAPN12, CAPN2, CAPN5, CAPN8, CARD11, CARM1, CARMIL2, CARMIL3, CASTOR2, CASZ1, CATSPERG, CAVIN1, CAVIN3, CBARP, CBFA2T3, CC2D2A, CCBE1, CCDC102A, CCDC12, CCDC157, CCDC177, CCDC182, CCDC197, CCDC33, CCDC40, CCDC42, CCDC61, CCDC63, CCDC73, CCDC83, CCDC85C, CCDC88C, CCHCR1, CCL25, CCN3, CCNJL, CCS, CCSER1, CD6, CD74, CD79B, CD81, CD82, CD83, CD93, CDC37, CDC42BPB, CDH11, CDH12, CDH13, CDH15, CDH17, CDH20, CDH23, CDH24, CDH4, CDH5, CDH7, CDH8, CDHR1, CDHR2, CDIP1, CDK1, CDK14, CDK5RAP3, CDKAL1, CDX1, CDYL, CDYL2, CELF2, CELF4, CELF5, CEMIP, CENPB, CEP104, CEP112, CEP131, CEP162, CEP164, CEP192, CEP250, CEP43, CEP85L, CERS4, CES3, CES4A, CFAP100, CFAP161, CFAP20DC, CFAP263, CFAP46, CFAP53, CFTR, CHCHD10, CHCHD3, CHD3, CHD5, CHD6, CHDH, CHERP, CHGA, CHKA, CHMP2A, CHRNA7, CHRNB3, CHRNE, CHST9, CIB2, CIMAP1D, CIT, CKM, CLASRP, CLCN4, CLCN6, CLCN7, CLDN15, CLEC3B, CLIC5, CLIP2, CLK3, CLNK, CLPX, CLSTN1, CLUH, CMIP, CMTM5, CNBD1, CNBD2, CNIH2, CNMD, CNN1, CNNM1, CNTN3, CNTN4, CNTN5, CNTNAP1, COBL, COG4, COG7, COL10A1, COL13A1, COL14A1, COL20A1, COL22A1, COL26A1, COL4A2, COL5A3, COL9A1, COLEC12, COLGALT1, COMMD4, COMMD9, COPE, COQ8A, CORO2B, COX10, COX6A2, COX6B2, CPA6, CPAMD8, CPED1, CPLX1, CPNE2, CPNE5, CPNE6, CPNE7, CPQ, CPT1A, CRAMP1, CREB3L1, CREBBP, CRHR1, CRHR2, CRISPLD2, CRKL, CRLF1, CRTAC1, CRTAP, CRTC1, CRTC3, CRY2, CRYL1, CSF1R, CSF2, CSF2RA, CSGALNACT1, CSMD1, CSMD3, CSNK1G2, CSPG4, CSPG5, CSPP1, CSTPP1, CTDP1, CTIF, CTNNA3, CTNND2, CTSH, CTTN, CTU2, CUEDC1, CUL9, CUTC, CUX1, CWF19L2, CXCL14, CYP11A1, CYP19A1, CYP24A1, CYP26C1, CYP4F22, CYTH1, DAGLA, DALRD3, DAPK2, DAZAP1, DBN1, DBNDD1, DBNL, DCAF13, DCAF15, DCC, DCHS1, DCPS, DCTN5, DCUN1D2, DCUN1D3, DDB1, DDC, DECR2, DEF6, DEF8, DENND10, DENND1B, DENND1C, DENND2B, DENND3, DEUP1, DGKB, DGKE, DHODH, DHRS12, DHRS13, DHRS7B, DIAPH2, DIAPH3, DIPK2B, DISC1, DISP1, DISP3, DKK3, DLG5, DLGAP1, DLGAP2, DLGAP4, DLL3, DLX4, DNAAF11, DNAH1, DNAH14, DNAH17, DNAH2, DNAH3, DNAH5, DNAI2, DNAJB12, DNAJC11, DNMT1, DNMT3B, DOC2B, DOCK1, DOCK2, DOCK6, DOCK9, DOK5, DOT1L, DPEP2, DPEP3, DPF3, DPH1, DPP6, DPP9, DPY19L2, DPY19L3, DRC11L, DRC3, DRD2, DRD5, DRGX, DTWD2, DTX1, DTX4, DUOX1, DUOX2, DUSP22, DUSP5, DYM, DYNC1H1, DYNC2H1, DYNC2I1, E2F4, E4F1, EARS2, EBF3, EBF4, ECI1, EDC4, EEF2, EEFSEC, EEPD1, EFCAB11, EFCAB3, EFCAB8, EFHC1, EFNA5, EGFL6, EGFR, EHBP1L1, EHD2, EHD4, EIF3B, EIF3K, EIF4ENIF1, EIF4H, ELF4, ELF5, ELMO3, ELP2, EMD, EMILIN2, EML1, EN2, ENKUR, ENOX1, ENOX2, ENPP2, ENPP6, EP400, EPHB4, EPM2A, EPN2, EPS15L1, ERBB2, ERCC6, ERGIC1, ERGIC3, ERN1, ERN2, ESAM, ESR2, ESRRB, ESRRG, ESYT2, EVC, EVC2, EVL, EVPL, EXD2, EXOC3L1, EXOC6, EXT1, EXT2, EYA2, F10, F13A1, FA2H, FAAP100, FABP6, FADS3, FAM107A, FAM117A, FAM120B, FAM135B, FAM149A, FAM161B, FAM170B, FAM181A, FAM193A, FAM193B, FAM20A, FAM20C, FAM3D, FAM50A, FAM53B, FAM81B, FAN1, FARP1, FAT3, FBN1, FBN2, FBN3, FBRS, FBXL12, FBXL18, FBXO24, FBXO31, FBXW4, FCHO1, FDXR, FER, FER1L6, FES, FGD1, FGD5, FGF18, FGF2, FGFR1, FGFR2, FHIP1A, FHL1, FHOD3, FIBP, FICD, FLI1, FLII, FLNC, FLOT2, FLT4, FMO4, FN3K, FNDC1, FNDC8, FNIP2, FOXA1, FOXJ1, FOXK1, FOXN1, FOXN4, FREY1, FRMD4A, FRMD4B, FRMPD2, FRMPD3, FRY, FSD1, FSD2, FSTL4, FTO, FURIN, FXYD6, FZD2, G2E3, GAB2, GABRA2, GABRB2, GABRG3, GADD45B, GAK, GALNT1, GALNT10, GALNT16, GALNT18, GALNT2, GALR1, GALR2, GAS2L2, GAS6, GAS7, GASK1A, GATAD2A, GBX1, GCH1, GCK, GCN1, GDAP1L1, GDF10, GDF6, GDI2, GDPD5, GFER, GFRA1, GHRHR, GINS2, GJA3, GJD4, GLA, GLB1L2, GLCE, GLG1, GLP1R, GMDS, GMIP, GNA12, GNA15, GNAS, GNB2, GNMT, GOLM2, GOT1L1, GPATCH8, GPC3, GPC5, GPI, GPR151, GPR26, GPR37, GPRC5B, GPRIN2, GRAMD1A, GRAMD1B, GRAMD2A, GRAP, GRB10, GRHL2, GRIA1, GRIA2, GRID1, GRID2IP, GRIK2, GRIK4, GRK4, GRK5, GRM1, GRM4, GRPEL1, GSDMB, GSDMC, GSDMD, GSE1, GSTZ1, GTF2A1, GTF2IRD1, GTF3A, GTF3C1, GUCA1A, GUCY1A2, GUCY2D, GYS1, H1-2, H6PD, HACL2, HAUS7, HDAC11, HDAC5, HDAC6, HDHD2, HEATR4, HECW1, HEPACAM, HEPH, HES5, HID1, HIPK4, HIRA, HK1, HK3, HLF, HM13, HMCN1, HMGA1, HMGCLL1, HNF1A, HNF4A, HOATZ, HOGA1, HOOK2, HPN, HPS1, HPS4, HPSE, HRC, HRH3, HSD11B2, HSD17B14, HSD17B2, HSPA12A, HSPA8, HSPBP1, HTR3A, HTRA1, HTRA4, HTT, HUWE1, HYAL2, IDH2, IFI30, IFITM5, IFT122, IFT140, IGF1R, IGF2, IGLON5, IGSF9B, IKBKB, IKBKE, IKZF1, IKZF5, IL12RB1, IL16, IL17RB, IL21R, IL27, IL34, IMMP1L, INAVA, INF2, ING3, INO80C, INPP5A, INSIG1, INSR, IP6K3, IQCE, IQCM, IQSEC2, IRAK1, IRF2BP1, IRF4, IRX5, ISCU, ISLR, ISYNA1, ITGA11, ITGA9, ITGAD, ITGAL, ITGB4, ITIH1, ITIH4, ITPK1, ITPKB, ITPR3, IZUMO4, JADE1, JAG1, JAKMIP1, JDP2, JHY, JPH3, JPH4, JPT2, KANK2, KAT5, KAT6A, KATNAL2, KATNB1, KBTBD12, KBTBD13, KCNAB2, KCNB1, KCNC1, KCNG2, KCNH4, KCNH5, KCNIP4, KCNK10, KCNK5, KCNMA1, KCNN1, KCNQ2, KCP, KCTD10, KCTD11, KDM2B, KDM4B, KEAP1, KHDRBS2, KHSRP, KIAA0586, KIAA1217, KIAA1671, KIF18B, KIF19, KIF6, KIF7, KIF9, KIFC1, KIFC3, KIN, KIRREL2, KIRREL3, KL, KLB, KLF12, KLHDC8A, KLHL1, KLHL12, KLHL14, KLHL17, KLHL34, KLK1, KMT2B, KMT2C, KNDC1, KNOP1, KRABD3, KREMEN1, KRI1, KRT15, KSR1, KSR2, LAMA2, LAMA3, LAMA5, LAMB3, LAMP5, LAP3, LARP1, LASP1, LBP, LCAT, LCP2, LDB3, LDHD, LDLRAD4, LETM1, LFNG, LGMN, LHFPL4, LHPP, LHX4, LIG1, LIG3, LIMD1, LIMK2, LINGO3, LIPC, LLGL1, LLGL2, LMBRD1, LMF1, LMO1, LMO7, LMTK2, LNX1, LONP1, LOXHD1, LOXL1, LOXL4, LPCAT1, LPCAT2, LPCAT4, LPO, LRBA, LRCH4, LRFN2, LRFN5, LRIG1, LRP4, LRP5, LRPAP1, LRRC20, LRRC25, LRRC45, LRRC72, LRRC75A, LRRK1, LSR, LTBP2, LTF, LY6H, LY86, LYL1, LYNX1, LYPD2, LYPD5, MAB21L2, MACROH2A1, MADD, MAFG, MAG, MAGEB18, MAGI2, MALT1, MAML1, MAMSTR, MAN1A1, MAN2A2, MANBA, MAOA, MAP2K5, MAP3K14, MAP3K15, MAP7D2, MAP9, MAPK1, MAPK4, MAPK8IP1, MAPK8IP3, MAPKAPK3, MAPKBP1, MAPRE2, MAPT, MARCHF3, MARCHF8, MARF1, MAT1A, MATN2, MAVS, MAX, MBD1, MBOAT7, MBTD1, MCC, MCF2, MCM7, MCTP1, MCUB, MDGA1, MDN1, ME3, MED16, MED24, MED30, MED31, MEF2A, MEGF10, MEGF11, MEGF6, MEGF8, MEIG1, MFGE8, MFHAS1, MFSD12, MGAM2, MGAT5B, MGLL, MID1IP1, MIDEAS, MIDN, MINK1, MIPEP, MISP, MKRN2, MKRN3, MLIP, MLLT1, MLLT6, MLX, MLXIPL, MMAA, MMAB, MMP14, MMP15, MMP17, MMP2, MMP24, MMRN2, MOCOS, MORN1, MOSPD2, MPEG1, MPP2, MPV17L2, MRC2, MRNIP, MROH5, MRPL22, MRPL28, MRPL38, MRPL43, MS4A10, MSH3, MSI1, MST1R, MTCL2, MTMR1, MTMR14, MTMR3, MTNAP1, MTRR, MTSS1, MTUS2, MXRA5, MYADML2, MYBPC2, MYBPC3, MYD88, MYDGF, MYH11, MYH14, MYH3, MYH7, MYH7B, MYL10, MYLK2, MYLK3, MYO10, MYO15A, MYO15B, MYO16, MYO18A, MYO18B, MYO19, MYO1D, MYO1F, MYO3A, MYO5C, MYO7A, MYO9B, MYOG, MYOM1, MYOM2, MYPOP, MYRIP, MYT1, NAA38, NAALAD2, NAALADL1, NACC1, NADSYN1, NALF2, NAP1L4, NARF, NAV1, NCAM1, NCAN, NCAPD3, NCAPG2, NCCRP1, NCLN, NCOR1, NCOR2, NDRG4, NDST1, NDUFAF3, NDUFS8, NEBL, NECAB2, NECAB3, NECTIN1, NECTIN2, NEDD4, NEDD4L, NEK10, NEK5, NEK7, NELFA, NEU1, NEURL1, NEURL1B, NFASC, NFATC1, NFATC2, NFATC4, NFIX, NGB, NHERF1, NHSL2, NIBAN3, NID2, NKX6-3, NLN, NLRC5, NLRP1, NMNAT2, NMRK2, NOL3, NOL4, NOL4L, NOP14, NOS1, NOS2, NOS3, NOSIP, NOTCH3, NOX5, NPAS3, NPEPL1, NPLOC4, NPRL2, NPRL3, NPTN, NPTX1, NQO2, NR2C2, NR2E1, NR2F6, NR5A2, NRAP, NRDE2, NRG2, NRN1, NRXN2, NRXN3, NSD2, NSD3, NSG1, NSRP1, NSUN7, NT5DC1, NTHL1, NTN1, NTSR1, NUBP1, NUDCD3, NUP210, NWD2, NXN, OAF, OBSCN, OGDH, OLFM2, ONECUT2, OPRL1, OR10C1, OR10W1, OR1D2, OR2M4, OR4C12, OR8D2, ORAI2, OSBP2, OSGIN1, OTOA, OTOG, OTOP2, OTUB1, OTUB2, OTUD7A, OVOL1, OXR1, P2RX3, P4HA2, P4HTM, PABPC1L, PACC1, PACS1, PAK5, PAK6, PALD1, PALM, PALM3, PANK4, PAQR5, PARD6G, PARM1, PARP1, PATZ1, PAX6, PC, PCBD1, PCCA, PCDH15, PCDH19, PCDHA11, PCDHA5, PCDHGC3, PCGF2, PCLO, PCNX2, PCNX3, PCOLCE, PCSK1, PCSK6, PDE10A, PDE4A, PDE6A, PDE6B, PDE6G, PDE8A, PDGFA, PDGFRB, PDIA4, PDK2, PDLIM4, PDPK1, PDSS1, PECAM1, PEMT, PEPD, PEX1, PEX11G, PEX14, PEX16, PEX7, PFKFB1, PFKFB3, PFKFB4, PGAM2, PGAP6, PGBD5, PGC, PGLYRP2, PHACTR1, PHF1, PHF7, PHF8, PHKA1, PHKG1, PHKG2, PHLDB1, PHRF1, PHYKPL, PI16, PI4KA, PIAS4, PIEZO1, PIEZO2, PIF1, PIGG, PIK3C2B, PIK3IP1, PIMREG, PIN1, PISD, PITPNM1, PITPNM2, PITPNM3, PITRM1, PKN1, PKNOX2, PLA2G3, PLA2G4D, PLA2G4E, PLAT, PLCB2, PLCB3, PLCD3, PLCE1, PLCG1, PLCG2, PLCH2, PLCXD3, PLD5, PLD6, PLEC, PLEKHA6, PLEKHB1, PLEKHD1, PLEKHF1, PLEKHG4, PLEKHM1, PLEKHN1, PLIN5, PLOD1, PLPP1, PLPP5, PLXNA2, PLXNA4, PLXNB1, PLXNB3, PLXND1, PMM2, PNPO, POC1A, POFUT3, POLG, POLN, POLR2A, POLR2G, POLR3E, POLRMT, POP4, POU2AF2, PPA1, PPARD, PPCDC, PPFIBP2, PPIC, PPIF, PPIP5K1, PPM1D, PPM1M, PPP1R14A, PPP1R27, PPP1R37, PPP1R3F, PPP2R1B, PPP2R2C, PPP6R1, PRAF2, PRAM1, PRDM11, PRDM16, PRDM5, PRDM6, PRDX2, PREX1, PREX2, PRICKLE3, PRIM2, PRKAR1B, PRKCA, PRKCB, PRKCD, PRKD1, PRKDC, PRKN, PROM1, PRPF8, PRR12, PRR16, PSD, PSD3, PSMB10, PSMB8, PSMD11, PSMG4, PSTPIP1, PTCHD1, PTDSS1, PTGIS, PTH1R, PTK2, PTK7, PTOV1, PTP4A3, PTPN1, PTPN13, PTPN14, PTPN21, PTPRCAP, PTPRJ, PTPRM, PTPRS, PUDP, PURA, PWWP3A, PXN, PYGB, PYGM, QTGAL, RAB11B, RAB11FIP3, RAB11FIP4, RAB1B, RAB20, RAB37, RAB3C, RAB40C, RABGAP1L, RABIF, RAC3, RAD18, RAD51D, RADIL, RALGAPA1, RALGAPA2, RAMP2, RAP1GAP2, RAP2C, RARB, RARRES2, RASAL1, RASAL3, RASGEF1B, RASGEF1C, RASGRF1, RASGRP1, RASGRP2, RASL12, RASSF7, RBM10, RBM14, RBM19, RBM20, RBM33, RBM46, RBMS3, RBPMS2, RCC1L, RD3, REC114, RECQL5, RELN, REM1, REXO1, RFX1, RGL3, RGMA, RGS12, RGS19, RGS6, RGS7, RGS9, RHBDF1, RHBDL3, RHCG, RILPL1, RILPL2, RIMBP2, RIN1, RIN2, RIN3, RIPK1, RIPOR2, RNASEH2B, RNF10, RNF123, RNF166, RNF180, RNF216, RNF32, RNF4, RNF44, RNFT2, RP2, RPH3A, RPH3AL, RPL10, RPLP2, RPP30, RPRML, RPS6KA2, RPS6KA4, RPS6KL1, RPTOR, RRAGD, RRBP1, RREB1, RRP12, RTF2, RTL5, RTN4R, RTN4RL1, RUBCNL, RUNX1T1, RUVBL1, RXFP1, RYR1, S100A13, SACK1C, SACK1E, SACK1G, SAFB2, SALL2, SAMD3, SAMD4A, SAP30BP, SART3, SASH3, SAXO5, SCAF1, SCAP, SCARB1, SCEL, SCFD1, SCFD2, SCGB1A1, SCLT1, SCML4, SCNN1B, SDK2, SEBOX, SEC14L3, SEC24B, SEMA3E, SEMA3G, SEMA4B, SEMA5A, SEPTIN11, SEPTIN4, SEPTIN8, SEPTIN9, SERPINA12, SERPINA6, SERPINB1, SERPINB7, SERPINE3, SERPINF2, SERPING1, SETBP1, SETD1B, SETD3, SEZ6, SEZ6L, SF1, SF3A1, SFTPA1, SFXN4, SGSM2, SGTA, SH2B3, SH2D7, SH3KBP1, SH3PXD2A, SH3PXD2B, SH3TC1, SHANK1, SHANK2, SHISAL2B, SHMT1, SHOC2, SHROOM2, SHROOM4, SHTN1, SIGIRR, SIGLEC15, SIL1, SIM1, SIN3B, SIPA1, SIPA1L1, SIPA1L2, SIPA1L3, SKAP1, SLC10A1, SLC10A2, SLC10A5, SLC12A3, SLC12A5, SLC13A3, SLC13A5, SLC14A2, SLC15A3, SLC17A9, SLC18A2, SLC1A5, SLC22A11, SLC22A23, SLC24A4, SLC25A1, SLC25A13, SLC25A26, SLC25A4, SLC25A42, SLC25A53, SLC26A6, SLC26A9, SLC27A1, SLC29A4, SLC2A9, SLC35F3, SLC37A4, SLC38A10, SLC38A3, SLC38A8, SLC39A8, SLC41A3, SLC43A1, SLC43A2, SLC44A2, SLC45A3, SLC45A4, SLC47A1, SLC4A11, SLC4A2, SLC5A10, SLC5A2, SLC60A1, SLC66A2, SLC67A1, SLC68A1, SLC6A1, SLC6A11, SLC6A19, SLC6A2, SLC6A20, SLC6A3, SLC6A6, SLC6A7, SLC7A8, SLC8A2, SLC8A3, SLC9A3, SLC9B1, SLC9C2, SLCO3A1, SLFN14, SLIT1, SLMAP, SMAD3, SMAD5, SMAD6, SMARCA4, SMARCD3, SMG9, SMIM5, SMIM7, SMOC1, SMOC2, SMPD1, SMPDL3A, SMURF1, SNAP29, SNCAIP, SNCG, SND1, SNX31, SNX33, SNX8, SOBP, SORCS2, SORL1, SOST, SOWAHB, SOX13, SOX6, SOX9, SPACA4, SPACA6, SPACDR, SPAG7, SPATA17, SPATA20, SPEN, SPHK1, SPI1, SPIDR, SPINT1, SPMIP2, SPMIP5, SPMIP8, SPOCK1, SPOCK2, SPON1, SPPL3, SPTB, SPTBN4, SPTBN5, SRCIN1, SRGAP3, SRL, SRP68, SRPX2, SRRD, SRSF9, SSBP4, SSH3, SSUH2, ST3GAL1, ST3GAL2, STAC2, STARD3, STAT3, STAT5A, STK10, STK11, STK24, STK3, STK32B, STK33, STK4, STPG2, STRA6, STRN4, STX1A, SUFU, SUGP1, SULF2, SUN1, SUN3, SUSD4, SV2B, SV2C, SVIL, SVOP, SYNDIG1, SYNE3, SYNJ2, SYNPO, SYNPO2, SYT17, SYT3, SYT9, SYTL3, TACC1, TACC2, TAF6L, TAFA4, TAPBP, TAPT1, TAX1BP3, TBC1D1, TBC1D10C, TBC1D14, TBC1D22B, TBC1D4, TBC1D9B, TBCD, TBL3, TBPL2, TBX21, TBX4, TBX6, TCAP, TCF25, TCF7, TCF7L2, TCN2, TDP1, TDP2, TDRD6, TDRD9, TEAD3, TECPR1, TECPR2, TECRL, TEKT4, TELO2, TENM1, TENM4, TEX22, TEX9, TFAP2D, TFIP11, TFR2, TGFBR2, TGIF2, TGM2, TGM5, TGM6, TGM7, THAP3, THBS2, THBS4, THEM6, THOC3, THOC5, THSD7A, THYN1, TINAG, TIPIN, TIRAP, TJP1, TJP3, TK1, TK2, TKTL1, TLCD1, TLCD2, TLE3, TLE7, TM9SF3, TMCC2, TMEM130, TMEM132C, TMEM140, TMEM164, TMEM174, TMEM179, TMEM184A, TMEM201, TMEM204, TMEM232, TMEM239, TMEM255B, TMEM266, TMEM278, TMEM63C, TMEM72, TMEM9, TMOD3, TMPRSS13, TMPRSS5, TMPRSS9, TMTC4, TNFAIP3, TNFRSF13B, TNFRSF19, TNFRSF8, TNIP1, TNN, TNNC2, TNNI3, TNNT1, TNNT3, TNP2, TNPO2, TNRC18, TNS3, TOMM34, TOMM40, TOP2A, TP53BP1, TP73, TPCN1, TPD52L2, TPK1, TPPP, TRADD, TRAF3, TRAF3IP3, TRAF5, TRAF7, TRAM2, TRAP1, TRAPPC6A, TRIL, TRIM11, TRIM2, TRIM29, TRIM36, TRIM37, TRIM67, TRIM7, TRIM72, TRIM9, TRIP10, TRMT44, TRPC5, TRPC7, TRPM1, TRPV3, TRPV4, TRPV6, TRRAP, TSC2, TSC22D3, TSEN54, TSHR, TSPAN13, TSPAN14, TSPAN33, TSPYL2, TSR1, TTC21A, TTC23L, TTC28, TTC29, TTC7B, TTLL6, TTR, TUB, TUBB2B, TUBGCP2, TUBGCP3, TUSC3, TWNK, TXLNB, TXLNG, TXNRD2, TYK2, UBA2, UBALD2, UBE2E1, UBE3B, UBOX5, UHRF1, ULK1, ULK3, ULK4, UNC13A, UNC5A, UNC5B, UNC93B1, UNKL, UPB1, UPF1, UPK1A, UPK2, UQCC1, UQCRC1, URB2, UROS, USH1C, USH1G, USH2A, USP12, USP2, USP31, USP7, VAC14, VASH2, VAT1L, VDAC1, VEGFA, VILL, VIPR2, VPS13B, VPS26B, VPS41, VPS50, VPS53, VSIR, VSTM2L, VTI1A, VWA2, VWA8, WASF3, WBP1L, WBP2, WBP4, WDFY4, WDR1, WDR13, WDR20, WDR25, WDR48, WDR7, WDR70, WDR81, WFIKKN2, WIZ, WNK3, WNK4, WNT11, WNT3, WRN, WSCD2, WWC2, WWOX, WWP2, XAB2, XKR5, XPNPEP1, XPNPEP2, XRRA1, XYLB, XYLT1, YIPF2, YWHAB, ZBTB17, ZBTB3, ZBTB4, ZBTB46, ZBTB48, ZBTB7A, ZBTB7C, ZC3H12D, ZC3H18, ZC3H3, ZC3HAV1L, ZCCHC24, ZDHHC3, ZDHHC5, ZFAND3, ZFAT, ZFHX3, ZFP1, ZFP64, ZFR2, ZFTA, ZMAT4, ZMIZ1, ZMIZ2, ZMYM2, ZNF135, ZNF185, ZNF205, ZNF236, ZNF276, ZNF335, ZNF341, ZNF385C, ZNF385D, ZNF398, ZNF423, ZNF438, ZNF467, ZNF511, ZNF532, ZNF536, ZNF541, ZNF583, ZNF667, ZNF689, ZNF7, ZNF710, ZNF711, ZNF746, ZNF76, ZNF772, ZNF831, ZNF862, ZPBP, ZPBP2, ZPR1, ZSCAN12, ZSWIM4, ZXDC
Column: Table_4.XLSX-Gene_References-Gene_name
Caption: enrichment was performed in hypermethylated (Figure 4A, Supplementary Table S8) and hypomethylated (Figure 4B, **Supplementary Table S9**)  Click here for additional data file

Paper: PMC8888973 (part 2 of 4)
